Paper: PMC10659759
Gene lists read by software from the paper's tables and supplementary files (Rummagene). Names were converted to human gene symbols, whatever the organism studied; row order is not kept.

Column: IID3-11-e1090.nxml--Symbol
Caption: After evaluating the results, 3**1**  Evaluation of biological characteristics of 31 proteinsACTBAHSGALBBanding and transporterAPOA4APOC3C3FTH1GAPDHGCGSTP1HSPB1IGKCKRT10KRT9LCN1PSMA2RBP4S100A8S100A9TFUBE2NHPEIF5AAPOC1ANGFGACRPMPOFCN2ADIPOQPPIA
Genes (30): HSPB1, GAPDH, FCN2, KRT10, RBP4, APOA4, MPO, GSTP1, ANG, ACTB, APOC3, TF, S100A9, EIF5A, UBE2N, ALB, C3, CRP, KRT9, FTH1, ADIPOQ, AHSG, PPIA, PSMA2, S100A8, FGA, HP, GC, APOC1, LCN1
